Gene lists read by software from the paper's tables and supplementary files (Rummagene). Names were converted to human gene symbols, whatever the organism studied; row order is not kept.

Genes (17): AMBP, APOA1, APOL1, APOM, CD5L, F13A1, F13B, FBLN1, ITIH1, ITIH2, ITIH4, KLKB1, KNG1, LCAT, MRS2, PRSS3, SERPINA3
Column: v1.xml-Table_2-Protein

Genes (5): F13B, FBLN1, LCAT, MBL2, SELENOP
Column: v1.xml-Table_3-Node_Protein_2

Paper: PMC4851565
